Source: Rummagene, which extracts columns of genes from supplementary tables. Genes are given as human symbols even where the study used another organism, and not in the table's order.

Genes (11): ACTB, ANXA1, ELANE, GAPDH, HAMP, HIF1A, LY96, MMP9, STAT3, TFRC, VEGFB
Column: 1471-2164-11-542.nxml--Gene
Caption: this issue, we designed 5 pairs of primers located at different distances from the **3**  List of primers used in this studyANXA1ACTBELANEGAPDHHAMPHIF1ALY96MMP9STAT3TFRCTNF-α-1TNF-α-2VEGFB

Paper: PMC3091691
